Paper: PMC11872527
Gene lists read by software from the paper's tables and supplementary files (Rummagene). Names were converted to human gene symbols, whatever the organism studied; row order is not kept.

Column: mmc2.xlsx-Credible_SAPs_in_Data1-plasma-Gene_Name; mmc2.xlsx-Credible_SAPs_in_Data10-Gene_Name
Genes (175): ABCA1, ABCA7, ABCB6, ABCB9, ABI3, ABL1, ACE, ADAM10, ADAMTS1, AFF4, AGT, AKAP9, AKT3, ALPK2, ANAPC2, ANK3, ANKH, APC2, APH1B, API5, APOA1, APOB, APOC1, APOC2, APOE, APP, ARAP1, ARHGAP12, ARSA, ATXN1, ATXN2, ATXN7, BACE1, BCHE, C3, CACNA1A, CACNA1C, CASS4, CAST, CD2AP, CHD2, CHI3L1, CHRM1, CLU, CNN2, CNTN4, CNTNAP2, COBL, COL4A1, COMT, CR1, CSF1R, CTSD, CTSF, DCC, DMD, DOC2A, DPP4, DSG2, ECHDC3, EPHA1, ESR1, EXOC3L2, FBXL13, FERMT2, FGB, FIG4, FN1, FNBP4, FRMD4A, GABRA4, GABRP, GBA1, GC, GNAI3, GOLGA2, HRH1, HYCC1, ICA1, IGF2BP3, IMPA1, INPP5D, IRAK3, KANK2, KCNJ14, KDM2A, KIT, LAMP2, LGR5, LIG1, LILRB2, LPA, LRIG1, LRIT1, LRRK2, MAPT, MED30, MINK1, MLH3, MLKL, MME, MMP1, MMP3, MMP8, MOK, MRPL39, MT-ND1, MTCH1, MTMR3, MYO15A, N4BP2L2, NCK2, NCOR2, NDUFA5, NDUFAF2, NEDD4, NEDD4L, NOP56, NOTCH3, OGG1, OR4X2, OR51G1, PAMR1, PCDH11X, PCDH11Y, PDGFRB, PIK3C2G, PILRA, PLCD1, PLCG2, PLEC, PLXNA4, PRDX1, PRUNE2, PTK2B, PTPRG, RASGEF1C, RBM14, REPS1, RGS4, SCARB1, SCN3A, SCN4A, SEMA6D, SERPINB13, SERPINF2, SHARPIN, SLC25A23, SLC2A4RG, SMARCA2, SNAP91, SNX19, SORL1, SPATC1, SPDYE3, SUDS3, SYMPK, SYNJ1, TM2D3, TP53INP1, TPCN1, TPP1, TRANK1, TSPOAP1, TYROBP, UNC5C, UQCC1, VCP, VPS13C, VRK3, WDR12, WDR91, ZFC3H1, ZFHX4, ZMYM2

Column: mmc2.xlsx-Credible_SAPs_in_Data2-CSF-Gene_Name
Genes (66): ABCA7, ABCB9, ADAM10, AGT, AKAP9, ALCAM, ANAPC2, ANK3, APOA1, APOB, APOC1, APOC2, APOE, APP, ATXN1, ATXN3, ATXN7, BCHE, BCL3, C3, CACNA1A, CHI3L1, CLU, CNTN4, CNTNAP2, CSF1R, CST3, CTSB, CTSD, CTSH, DCC, DOC2A, EPDR1, FBXL13, FGB, FN1, GC, GM2A, GNAI3, HAVCR2, HEXA, IMPA1, KIT, LARP1B, LILRB2, LPA, MLKL, MME, MMP8, PAMR1, PARK7, PCDH17, PDCL3, PDGFRA, PLEC, PRDX1, PRNP, PSAP, SEMA6D, SERPINF2, SORCS3, SORL1, TPP1, UNC13C, UNC5C, ZMYM2

Column: mmc2.xlsx-Credible_SAPs_in_Data3-CSF-Gene_Name
Genes (68): ABCA1, ABCA7, AGT, ALCAM, ANAPC2, ANK3, APC2, APOA1, APOB, APOC1, APOC2, APOE, APP, ATXN1, ATXN3, ATXN7, BCAM, BCHE, C3, CACNA1A, CHI3L1, CLU, CNTN4, CNTNAP2, COBL, CSF1R, CST3, CTSB, CTSD, CTSH, DCC, DOC2A, FBXL13, FGB, FN1, GC, GM2A, HAVCR2, HEXA, IMPA1, KANK2, KIT, LARP1B, LILRB2, LPA, MAPT, MLKL, MME, MMP8, PAMR1, PARK7, PCDH17, PDCL3, PLEC, PRDX1, PRNP, PSAP, PTPRG, SEMA6D, SERPINF2, SORCS1, SORCS3, SORL1, TPP1, UNC13C, UNC5C, WNT3, ZMYM2

Column: mmc2.xlsx-Credible_SAPs_in_Data4-CSF-Gene_Name
Genes (6): APOE, APP, CST3, FN1, GC, LPA

Column: mmc2.xlsx-Credible_SAPs_in_Data5-CSF-Gene_Name
Genes (23): ABCA7, ABCB9, AGT, ALCAM, APOA1, APOB, APOE, APP, C3, CHI3L1, CLU, COBL, CST3, CTSD, DCC, FN1, GC, GM2A, HS3ST5, KANK2, PRNP, PTPRG, WNT3

Column: mmc2.xlsx-Credible_SAPs_in_Data6-CSF-Gene_Name
Genes (46): ABCA1, ABCA7, ADAM10, AGT, AKAP9, ALCAM, APOA1, APOB, APOE, APP, BCAM, BCL3, C3, CHI3L1, CLU, CNTN4, CNTNAP2, CSF1R, CST3, CTSB, CTSD, CTSH, DCC, EPDR1, FGB, FN1, GC, HAVCR2, HEXA, HS3ST5, LILRB2, LPA, MAPT, MMP8, PCDH17, PDCL3, PDGFRA, PLEC, PRDX1, PRNP, PSAP, SEMA6D, SERPINF2, SORL1, UNC5C, WNT3

Column: mmc2.xlsx-Credible_SAPs_in_Data6-serum-Gene_Name
Genes (16): AGT, APOA1, APOB, APOC1, APOE, APP, BCHE, C3, CNTN4, FN1, GC, HEXA, KIT, LILRB2, LPA, MMP8

Column: mmc2.xlsx-Credible_SAPs_in_Data7-CSF-Gene_Name
Genes (37): ABCA1, AGT, AKAP9, ALCAM, ANAPC2, APC2, APOA1, APOB, APOE, APP, ATXN3, ATXN7, C3, CHI3L1, CLU, CNTN4, CSF1R, CST3, CTSB, CTSD, DCC, DOC2A, FN1, GC, GM2A, GNAI3, HEXA, LILRB2, LPA, MLKL, MMP8, PLEC, PTPRG, SEMA6D, SERPINF2, SORCS1, TPP1

Column: mmc2.xlsx-Credible_SAPs_in_Data7-plasma-Gene_Name
Genes (18): AGT, APOA1, APOB, APOC1, APOC2, APOE, BCHE, BCL3, C3, CLU, CNTN4, FN1, GC, HEXA, LILRB2, LPA, MMP8, SCN2A

Column: mmc2.xlsx-Credible_SAPs_in_Data8-CSF-Gene_Name
Genes (11): ABCA1, AGT, APOE, APP, CLU, CST3, GC, GM2A, HEXA, LPA, MMP8

Column: mmc2.xlsx-Credible_SAPs_in_Data8-plasma-Gene_Name
Genes (14): AGT, APOB, APOE, ARHGAP12, BCL3, C3, CLU, FGB, FN1, GC, KIT, LPA, MMP8, PLEC

Column: mmc2.xlsx-Credible_SAPs_in_Data9-Gene_Name
Genes (18): AGT, APOA1, APOB, APOC1, APOC2, APOE, APP, ARHGAP12, C3, CLU, CNTN4, FGB, FN1, GC, LILRB2, LPA, MMP8, SCN2A
